Paper: PMC4641619
Source: Rummagene, which extracts columns of genes from supplementary tables. Genes are given as human symbols even where the study used another organism, and not in the table's order.

Column: pone.0142154.s001.xlsx-Sayfa1-NSHL_and_SHL_genes_in_TruSight_Exome
Caption: (MES)). This strategy consisted of 2761 genes including 63 known NSHL and 39 SHL genes.(**S1 Table**)  NSHL and SHL genes in TruSight® Exome.(XLSX)  Click here for additional data file
Genes (37): CDH23, CLDN14, COL11A2, ESPN, ESRRB, GIPC3, GJB2, GJB3, GJB6, GPSM2, GRXCR1, HGF, ILDR1, KARS1, LHFPL5, LOXHD1, MARVELD2, MSRB3, MYO15A, MYO3A, MYO6, MYO7A, OTOA, OTOF, PCDH15, PTPRQ, RDX, SLC26A4, SLC26A5, TBC1D24, TECTA, TMC1, TMIE, TMPRSS3, TPRN, TRIOBP, USH1C

Column: pone.0142154.s001.xlsx-Sayfa1-Unnamed_1
Caption: (MES)). This strategy consisted of 2761 genes including 63 known NSHL and 39 SHL genes.(**S1 Table**)  NSHL and SHL genes in TruSight® Exome.(XLSX)  Click here for additional data file
Genes (24): ACTG1, CCDC50, COCH, DIAPH1, EYA4, GJB2, GJB3, GJB6, GRHL2, GSDME, KCNQ4, MYH14, MYH9, MYO1A, MYO6, MYO7A, POU4F3, SIX1, SLC17A8, TBC1D24, TECTA, TJP2, TMC1, WFS1

Column: pone.0142154.s001.xlsx-Sayfa1-Unnamed_3
Caption: (MES)). This strategy consisted of 2761 genes including 63 known NSHL and 39 SHL genes.(**S1 Table**)  NSHL and SHL genes in TruSight® Exome.(XLSX)  Click here for additional data file
Genes (39): CDH23, CHD7, CLRN1, COL11A1, COL11A2, COL2A1, COL4A3, COL4A4, COL4A5, COL9A1, COL9A2, EDN3, EDNRB, EYA1, FOXI1, HARS2, HSD17B4, KCNE1, KCNJ10, KCNQ1, MITF, MYO7A, NDP, PAX3, PCDH15, PDZD7, POLR1C, POLR1D, SEMA3E, SIX1, SIX5, SLC26A4, SNAI2, SOX10, TCOF1, USH1C, USH1G, USH2A, WHRN
